Paper: PMC4172779 (part 1 of 2)
Gene lists read by software from the paper's tables and supplementary files (Rummagene). Names were converted to human gene symbols, whatever the organism studied; row order is not kept.

Column: 13048_2014_87_MOESM1_ESM.pdf-0-Gene
Genes (39): ADARB1, ADAR, ADCY1, ACVR1B, ACTG1, ADD2, ACRV1, ASIC1, ADCY3, ACYP1, ACAA1, ACO2, ADCY5, ADCY7, ADCY6, ABL1, ACTG2, NAT2, ACTN2, ACADM, AAMP, ABCA2, ABCB7, ADD1, ABCA4, ACADVL, ADD3, ASIC2, ADAM10, ACTB, ACVR2A, ACTN1, AANAT, ABCF1, ACADL, ACACA, ACR, ABO, ACADS

Column: 13048_2014_87_MOESM1_ESM.pdf-1-ADH1A
Genes (42): AMHR2, ADSL, ALDH9A1, APEH, SLC25A4, ALDOC, ANXA11, AMPH, AMBN, AKT1, ADORA2B, AGTR2, AGT, ADRA2A, AP1G1, ADRB3, ABCD2, GRK2, APBA1, ADRB2, ANK1, APC, ADRA1D, AGXT, AOC2, APEX1, ADH5, ALPL, AK2, AMBP, AIF1, SLC25A6, AP2A2, ALB, ADPRH, AIRE, AHCY, AMPD2, APBB2, ANXA6, ALAS2, ALDOA

Column: 13048_2014_87_MOESM1_ESM.pdf-2-BIRC2
Genes (43): APRT, ARHGAP6, KLK3, ARHGAP1, ASCL1, ATF4, ATIC, ATM, ARNT, ARSF, APOC3, APOB, ART1, APLP1, APP, ASPA, TRIM23, APLP2, ARF4, APOC2, ARSB, ARAF, ARF6, ASS1, ASIP, AQP4, ARG1, RHOH, ARRB1, APOD, ATF1, ASGR2, APOH, ASL, AQP2, ARR3, SHROOM2, ARF1, APOA4, ARF3, ART4, ARL3, APOA2

Column: 13048_2014_87_MOESM1_ESM.pdf-3-RERE
Genes (43): BCAT2, ADGRB1, BAK1, BDKRB1, ADGRB3, ATP5ME, BCKDHA, ATP5PF, ATP5F1C, ATP6V1G2, AVPR1B, ATP6AP1, ATP4A, ALDH7A1, BBS2, ATP6V0C, BCKDHB, AVPR1A, ATP5MC2, ATP5MC1, ATP12A, ATP5F1A, BCL2L1, AUP1, ATP2A3, AUH, BBS1, ATP2B3, ATRX, TNFRSF17, ATP6V1E1, ATP5PO, ATP5PB, HCN2, ATR, ATP5F1B, ATP5F1E, ATOH1, ATP5F1D, BAGE, BCL6, ATP1B3, ATP6V0B

Column: 13048_2014_87_MOESM1_ESM.pdf-4-CFB
Genes (42): BRCA1, KLF5, BMP3, OSGIN2, TMEM258, CACNB3, CACNA1F, BLM, ZFP36L2, CACNA1S, C8B, CA1, BMX, BMP7, C3AR1, PTTG1IP, KLF9, C5, MRPL49, BMPR1B, BTN1A1, DDR1, CACNB2, BMP8B, C4BPB, BRAF, BPI, CACNG1, TMEM50B, ZNHIT2, CAPN5, PRDM1, CACNB4, BRS3, CA5A, MPPED1, S100G, BRCA2, CALCA, CALCB, BRDT, BTF3

Column: 13048_2014_87_MOESM1_ESM.pdf-5-CALCR
Genes (44): CAT, CAMK2A, CD1B, CAPZA1, CALML3, CASQ1, CASP10, CARS1, CAMP, CAV3, CCNT2, CD80, CBFB, CCK, CD3G, CD86, CCKBR, TNFSF8, CD4, CBFA2T3, CAPN2, SCARB2, KRIT1, CASQ2, CCKAR, CD37, CD33, CD2, CASR, CBLN1, CD36, CCNG2, CD28, CD1A, CAMLG, CALM1, CD247, CBR1, MS4A1, CASP3, CD3E, CALM2, CCT6A, CCNT1

Column: 13048_2014_87_MOESM1_ESM.pdf-6-ENTPD2
Genes (42): CD53, CD74, CD68, CDH1, CDX4, CETN1, CD63, CHIT1, CHAT, CD59, CDK8, CFTR, CDH17, CHD4, CDC34, CDX1, ENTPD5, CD40LG, CD72, CDKN1B, CDA, CD47, FOXN3, CDSN, CFL1, CHD2, CDC42, CDH10, CEACAM8, ENTPD6, CDH9, CETP, RCC1, CDH4, CGA, CD151, CEACAM3, CDX2, CHKA, CDKN2D, CDH7, CDK2

Column: 13048_2014_87_MOESM1_ESM.pdf-7-CHRM2
Genes (43): CNR2, CHUK, CHRM5, COL4A2, CLK3, COMT, COL15A1, CCR5, CHRNA1, CLIC1, COL11A2, COL4A3, CKM, CHRNA3, TBCB, CNR1, CNGA3, LTB4R, CLTB, CLNS1A, ERCC8, CNGA1, CHRNA2, CCR3, CMKLR1, CIRBP, CHRNA4, CLTA, CHRNB4, CHRNB3, CLCN5, AP3S1, PLK3, CLTC, COL9A2, CCR8, AP2S1, CLU, LYST, CHRNA5, CLCN3, COL4A4, CHRND

Column: 13048_2014_87_MOESM1_ESM.pdf-8-COPA
Genes (43): COPB1, CPB2, CRYGA, CPA2, CRYBB1, CR2, CS, CRYBB3, CR1, CREB1, CRYGB, COX6C, COX5B, CSF1, CRH, CPN2, CSHL1, CRYGS, CRHBP, CSH1, COX7C, CSK, COX7B, COX7A2, CSH2, CSF3R, COX4I1, COX6B1, CSNK1A1, CPD, CSN3, CSN1S1, ATF2, CRHR2, CPM, CRKL, CSN2, CRYBA4, COX8A, CRMP1, CPN1, CPA3, CREBBP

Column: 13048_2014_87_MOESM1_ESM.pdf-9-CSNK1D
Genes (41): SLC25A10, CTSG, CYP2E1, CST5, CTSZ, CYP27B1, TEX28, CTBP1, CYP3A4, CYLC2, CYC1, CTSH, CST3, CYP21A2, CYP1A1, CTLA4, CYP17A1, CYP2C19, CYLC1, CSNK2A2, CSNK2B, CYP2B6, CTBP2, CYP19A1, CYP2C9, CYBB, CYP2C18, CYP2A6, CSNK1G3, CYP1A2, CXADR, CYP4A11, CUX1, CTSS, CTSW, CTNNA1, CTRL, CYP2J2, CYP11B1, CSNK1G2, CSTF3

Column: 13048_2014_87_MOESM1_ESM.pdf-10-CYP51A1
Genes (42): DBT, DNM1, DDX5, AKR1C2, DCTD, DECR1, DHCR24, DDX6, DLX4, DAO, DGKB, DDX10, DLX3, DNAH8, DAB1, DHODH, DAXX, DARS1, DDX3X, DBI, DLG2, DNAH6, DDT, DLX6, DDB1, DBH, DDIT3, DHX8, CYB5R3, COCH, DDOST, DFFB, DGKG, DAG1, ECI1, DMWD, DGKQ, DCT, DKC1, DCC, DHPS, DGKA

Column: 13048_2014_87_MOESM1_ESM.pdf-11-DNASE1L1
Genes (44): DRG2, E2F4, EFNA1, PHC2, EGFR, EEF1B2, EIF2S1, EDA, CELSR2, DVL1, DYRK1A, DOCK1, DVL2, DYNC1I2, RCAN1, S1PR3, DUT, EEF1G, DPT, EBF1, EEF2, SLC26A3, DRD5, DPAGT1, EEF1D, DPH2, E4F1, DRP2, DXO, DYNC1LI2, EFNA3, DSC1, DOCK2, DUSP6, ECHS1, DNASE1L3, GPR183, DSPP, EEF1A1, DTX1, DSG3, DNM2, DOK1, DYNC1H1

Column: 13048_2014_87_MOESM1_ESM.pdf-12-EIF2B1
Genes (44): ERH, EIF4B, EIF4G1, ETV5, FBL, ETV6, ELAVL4, EIF2S3, NR2F6, ETFA, ETV1, ESRRA, EPS15, EYA4, EVI2B, EIF5, ETFB, MARK2, EPHA2, ERCC3, EPHA1, EP300, ESR1, EMX1, EPRS1, EPHA8, EPHA7, EN1, CTTN, ERN1, ENSA, ERBB3, ELAVL2, EPHX2, ELF5, EWSR1, EIF4G2, EIF4A1, ETF1, EIF4A2, EPHB2, ELF4, EPB41, ELK1

Column: 13048_2014_87_MOESM1_ESM.pdf-13-EXT2
Genes (43): F13B, FANCF, FAU, EZH1, FDFT1, FCAR, FKBP1A, ACSL3, FDPS, FANCC, VEGFD, FOXO3, FECH, FKTN, FOXF2, FGF11, FH, F11, FGFR1, FGD1, FKBP3, F7, F5, FLI1, FOXE3, FGF10, FCER1G, MS4A2, FKBP2, F9, FGR, FAAH, FOXC2, BPTF, EYA1, FOXO1, F12, FCER2, FOXI1, FOXF1, FOXD4, FANCD2, FGA

Column: 13048_2014_87_MOESM1_ESM.pdf-14-MLANA
Genes (44): FUT7, GABRA6, GAD1, GABRA4, FXN, FUT2, FUCA2, G6PC1, GABRG2, FOLR2, GABRB3, AFF2, GALNS, GABRA2, FRG1, FMO2, GAB1, FSHR, FPR2, FPR3, GALNT2, GABBR1, FUT4, FLNB, FMO4, FUT6, FNTA, MTOR, GABRR2, FPR1, GABRG3, GAK, XRCC6, B4GALNT1, GABRA3, GABRB2, GALNT1, FLT3, GALNT3, GABRA1, GAD2, GALE, GANC, FUT3

Column: 13048_2014_87_MOESM1_ESM.pdf-15-GAP43
Genes (42): GNB1, GLB1, GNAI2, GNAS, GFRA3, GDI2, GDF9, GHSR, GHRHR, GJB5, GLRA1, GCLC, GNG5, GNAT2, GNA11, GBE1, NR6A1, GATA4, GNAO1, GH1, GCHFR, LRRC32, GML, GLUL, GFAP, GK2, GNAQ, GMFB, GJB3, GC, GLP1R, GBP2, GHRH, GLRA2, GFI1, GH2, NIPSNAP2, GGT1, GPC3, GGT5, DRC4, GAS6

Column: 13048_2014_87_MOESM1_ESM.pdf-16-GNG7
Genes (44): GPR12, GPR21, GRK5, GOLGA1, GPX1, GRIA4, GRIN1, GRB2, GRID1, GRM4, GOLGA4, GNRHR, GRM1, GP2, GNGT2, MLNR, GPR26, GPR6, GPX5, GRIN2B, GRIN2D, GPD2, UTS2R, GRK4, GRIK1, GPS1, GNS, GPR34, CXCR3, GRB7, GPI, GPER1, GNG10, GP1BA, NPBWR2, XCR1, GPR4, GRM2, GOLGB1, GPX4, GRM3, PRLHR, GPR17, GPX2

Column: 13048_2014_87_MOESM1_ESM.pdf-17-GRM6
Genes (42): GSTM4, HDAC2, NCKAP1L, HDAC1, H1-6, BRF1, HARS1, HADH, GSTA1, GTF2B, GTF3A, H1-5, HAGH, HADHA, GYS1, H1-0, GSTM5, GYS2, GSS, GRM8, GSK3B, HBE1, GRSF1, GRPR, H3-3B, GSPT1, GYPA, HTT, GTF3C2, GUSB, GZMM, GSTZ1, GUCA1A, HADHB, HCFC1, GTF3C1, GTF2I, HDLBP, HCRT, HCCS, SERPIND1, GUK1

Column: 13048_2014_87_MOESM1_ESM.pdf-18-HEXA
Genes (43): HNRNPK, HMGN1, HOXC9, HOXA2, HMGCS1, HNRNPH3, HNF4A, HOXC11, TLX1, HNRNPAB, HNRNPA1, HOXC12, HOXA6, HPX, HMOX2, HPD, HRAS, HOXC10, HOXD13, HINT1, HEXB, HMGCL, HMGB1, HOXA1, HMGB2, HMGN2, HMX2, HNRNPA2B1, HMBS, HK1, HNRNPC, HMOX1, SLC29A2, HOXB3, HFE, HIP1, HLCS, HOXA11, HNRNPH1, HMGCS2, HOXD9, HOXB1, HNRNPD

Column: 13048_2014_87_MOESM1_ESM.pdf-19-HRBL
Genes (44): HSD17B4, IFNA1, HSPD1, HSF1, HSPA5, HTR5A, HRG, ICA1, IFNA10, DNAJA1, IAPP, IFI16, HSPA8, HSPE1, IFNB1, NDST1, HTN3, IFNAR2, ID4, IRF8, HSF2, HRH2, HTR1A, HTR1B, HSPA4, IFNA17, MRPL58, IFNA5, IFNA14, HTR2B, IFNA16, HSPB1, HSD3B2, IDE, HTR1F, HSPA1L, IARS1, HSP90AA1, HTN1, IFNA4, IFNA21, HSPA9, IFNA2, HUS1

Column: 13048_2014_87_MOESM1_ESM.pdf-20-IFNG
Genes (42): EIF3E, IREB2, IL11, IL9R, JCHAIN, IL2RG, IL13RA1, INPPL1, ILF3, IL15RA, IK, INHBC, IFRD1, IL10RB, IL1B, IL2RB, ITGA6, IL12B, IRAK1, IFNGR1, IL2RA, IL4, IL17A, PDX1, IL5RA, ILK, IHH, INSM1, FOXK2, ING2, IGBP1, IGFBP7, IMPG1, IL3RA, IGF1R, IKBKB, IL1R1, IL16, IGSF1, IL9, IMPDH2, IMPA1

Column: 13048_2014_87_MOESM1_ESM.pdf-21-IRF2
Genes (44): KCNA6, IRF3, KCNK2, KCNA5, ITGB5, KCNB1, KHK, KCNG1, IVL, JUND, KIF3C, KCNJ13, ITGAM, IRF7, KCNJ15, JAG2, KIR2DL1, KCNJ3, ITPR3, ITGAX, ITPA, KCNJ1, ITGAD, KCNS1, ITPK1, KCNS2, EIF6, KEL, KCNK3, ITPR2, KARS1, KCNJ9, KIF5A, ITIH2, IRF5, JUP, STT3A, KCNMB1, ITGAE, ITK, KCNJ11, KCNQ3, KCNH1, KCNN1

Column: 13048_2014_87_MOESM1_ESM.pdf-22-Unknown
Genes (39): KIR3DL1, KLC1, RPSA, KIF25, LDHC, KRT85, KNG1, KRT81, LAMB2, KLRD1, KRTAP5-9, KPNB1, KRT19, KRT1, IPO5, KRT2, KRT10, KRT33A, KRT8, KIF22, LCP2, KRT83, KIFC1, KRT18, LAMP1, KRT82, KRT33B, LASP1, LALBA, KLRB1, KIR2DL4, KRT12, KLK2, LCP1, LAMA5, KRT34, KIR2DS4, TNPO1, LAG3

Column: 13048_2014_87_MOESM1_ESM.pdf-23-LECT2
Genes (42): LRP1, LY6E, LIPC, MAGEA10, LPA, LMX1B, LIG4, MAN2C1, SMAD6, MAT2A, LTBP3, IRAG2, LSS, LMAN1, LPO, LYL1, MAB21L1, MAP6, MAS1, MAGEB2, LLGL1, LRPAP1, LRCH4, LGALS3BP, LLGL2, LEP, MAT1A, ABLIM1, SMAD1, LTBP2, MANBA, CD180, SH2D1A, SMAD2, LIMK1, MATN1, SMAD4, LIMK2, MXD1, MAX, SMAD7, MAP2

Column: 13048_2014_87_MOESM1_ESM.pdf-24-MAZ
Genes (44): MMP19, MCF2, MBNL1, MGAT2, MLN, ME2, CD46, MAP3K3, MPP1, MPI, MLH1, MDFI, MPST, MBD1, MOCS2, MAP3K9, AFF1, MPL, MOV10, CIITA, ALDH6A1, CD99, MC2R, MEP1A, MC1R, MGST2, ATXN3, MNT, MIF, MC5R, MNAT1, MAP3K4, MOS, MPP2, MLLT6, MEN1, SMCP, MCL1, MOCS1, MDH2, MGAT5, MPG, MEIS1, MGAT1

Column: 13048_2014_87_MOESM1_ESM.pdf-25-MPV17
Genes (37): MYL6, MUC8, MTRR, MYF6, MTIF2, MTHFR, MYOC, TRIM37, MPZ, MUC7, NACA, NAGA, MSR1, NARS1, NAGLU, MTM1, MUC3A, MYO6, MYL5, MYO1A, HNRNPM, MYOG, MUC5AC, NAB1, MYO7A, MTAP, MT1G, MSN, MUTYH, NAP1L1, MYBPC1, MYT1, MUSK, MYL1, MSRA, ABCC1, MMUT

Column: 13048_2014_87_MOESM1_ESM.pdf-26-NCAM2
Genes (43): NDUFA3, NDUFC2, NHLH1, NEU2, NDUFB4, NUCLEOLIN, NDUFB2, NFRKB, SNU13, NDUFB7, RPL10A, TONSL, NDUFA6, NEUROD1, NDUFA5, NEUROG1, COXFA4, NDUFS3, NEFM, NDUFS6, NCF4, NDUFS2, NEFL, NDUFV1, NDUFB10, NFIB, DRG1, NEO1, NFKBIB, NDUFAB1, NDUFA1, NDUFB3, NDUFB5, NEUROD2, NDUFV2, NEB, NDUFA2, NDUFC1, NFE2L2, NDUFS8, NFKB1, NFE2L1, NFATC2

Column: 13048_2014_87_MOESM1_ESM.pdf-27-NKX2-2
Genes (42): NME3, NMB, NOTCH2, ODF2, CNOT3, ODF1, NRF1, OPCML, NONO, ORC4, NODAL, NRAP, NOVA2, OAS3, OR1D2, NKX3-1, NNAT, NOTCH4, NMBR, NMT1, CNOT2, NPY2R, NPY5R, NUP98, OMG, TBC1D25, NSF, NTRK3, OPRM1, OPA1, OAZ1, NOS1, OMP, OCLN, NUCB1, NTSR1, ORC5, OGG1, NPM1, NRGN, NRL, CNOT4

Column: 13048_2014_87_MOESM1_ESM.pdf-28-SLC22A18AS
Genes (44): PDCD2, PDHA1, OTC, P2RY4, PRKN, PDC, PDE2A, PCSK1, SERPINB2, OXA1L, P2RX3, PAK2, PAX7, PAFAH2, PAX1, PDE6A, PDGFA, PDE4B, P2RX1, PA2G4, PDE1C, PBX2, PABPC3, PDHA2, PAX6, PEBP1, PAX9, PAFAH1B2, OXT, P4HB, PDE3B, PDE4D, PAK3, PAFAH1B1, PCNT, PDHB, PDGFB, PDCD1, PAX5, CHMP1A, PDE6B, P2RX5, PAX3, PCYT1A

Column: 13048_2014_87_MOESM1_ESM.pdf-29-ENPP1
Genes (43): PHKG1, PGAM1, ATP8B1, PFDN5, SERPINB13, PF4, PIK3CG, PFAS, PFKFB1, PFKP, PLA2G1B, ABCB1, PIK3C2A, PECAM1, PLA2G5, PIK3C2G, PIN4, SERPINB8, SLC26A4, PKLR, PIGF, PIK3CB, PGC, PITX3, PFKM, PIGC, PLCB2, SERPINB10, PITPNA, PHF1, PIN1, SERPINA4, SLC25A3, PFN1, PDPK1, PLCB3, PHKG2, PEX7, ENPP3, PKHD1, PGM5, PKP1, PHKB

Column: 13048_2014_87_MOESM1_ESM.pdf-30-PLCD1
Genes (41): POLD1, POU3F2, POLR2J, PLG, PNN, POU6F1, PLD1, POLR2H, PLN, POLE2, POU3F3, POLD2, PMP2, POLR2G, PMM2, POU2F2, EXOSC10, PLXNA2, PLRG1, PNLIPRP1, FXYD3, PLCG2, PLXNA1, POU3F1, POLR2L, PNLIP, PPARG, POLR2A, POLR2E, POLB, POLR2I, PPAT, POU4F2, MED1, PODXL, PON3, PLIN1, POR, POLR2B, PPARA, PMCH

Column: 13048_2014_87_MOESM1_ESM.pdf-31-PPBP
Genes (43): PPP1CA, PTPA, PPP1R3C, MAPK3, PPP1R7, PRKCZ, PRKCB, PPP1R8, CTSA, PPP2R2C, PRKACA, PPP3R2, PPP3CA, PPM1G, PRKAR1B, PPP2R5A, PPL, PKN2, PRB1, PPP4C, PRCC, PPIB, PRB4, PPP2R5C, PPP1R3A, PRCP, PRKAR2A, PPP3CB, PPP2CB, PREP, PPP1R2, PPP2R5E, PPID, PRF1, PPP1R1A, PRKAR1A, PPIA, PRKCD, PRKCQ, PRKG2, PRKCI, PPEF1, PRKAG1

Column: 13048_2014_87_MOESM1_ESM.pdf-32-MAPK4
Genes (41): MAPK8, PRLR, PROP1, EIF2AK2, PSMC5, MAP2K5, PRL, PSMA5, PSMB1, PSMB6, PSMA6, PSMC6, DNAJC3, PSG9, TMPRSS15, MAPK7, PSAP, PSMA7, PSMD4, LGMN, PSMB7, MAPK9, PRM1, PSG3, PSMC1, PSMB4, PSKH1, PSG11, PRSS1, PRPH, MAP2K3, PSMA3, PSMB3, PSMD2, PSG1, MAP2K2, PSMA1, MASP1, PSMA2, PSMA4, PSMD1

Column: 13048_2014_87_MOESM1_ESM.pdf-33-PSMD12
Genes (43): PTPRA, PTPN9, PTHLH, PTPN7, PTK2, PTPRN, ABCD3, PTPRD, PTPN6, RAB3IL1, PTK7, PTPN4, NECTIN1, TWF1, PYGM, RAB2A, NECTIN2, PTPRF, QSOX1, PSME2, PTPN11, PWP2, PTGDR, TAS2R38, RAB4A, PXMP2, PURA, PCYT2, PTMA, PTBP1, PTGIR, RAB1A, PTS, PSME1, PTMS, ALDH18A1, PEX5, PTPN12, RAB3B, PTPRS, PEX2, PVR, PSMD13

Column: 13048_2014_87_MOESM1_ESM.pdf-34-RAB5A
Genes (43): DPF2, RBL1, REG1B, RBMS2, RAD51D, RASA2, RBMS1, RAD51, RAP1B, RAD51B, RAF1, RAB6A, REL, RAB5C, RAP2B, RBL2, RCN1, RBBP4, RASA1, RALA, RCVRN, RAP1GAP, RAB5B, RDX, RAD21, REST, RARG, RABGGTB, RAD23B, RAC1, RANBP2, RAG1, RET, UPF1, RARS1, RECQL, RBP2, PRPH2, RELA, RAP1A, RABGGTA, RBBP7, RENBP

Column: 13048_2014_87_MOESM1_ESM.pdf-35-REV3L
Genes (44): RPL11, RPL15, RLBP1, RPL3L, ABCE1, RPL22, RPL6, BRD2, RPL17, RFNG, RNF5, RPL7A, RNF6, RPL13, RIT2, RPL26, RNASE3, ROM1, ROBO2, RPL23A, RPL8, RPE, RNH1, RPL19, RFXAP, RPL10, RPL12, RFC1, RGR, RNPEP, RPL24, RFX1, RORB, RPL4, RPL5, RPL9, RPL21, RPL18, RNASE2, RNF4, RPL27, RGS13, RPL3, RPL7

Column: 13048_2014_87_MOESM1_ESM.pdf-36-RPL30
Genes (44): RPL36AL, RPS15A, RPL35A, RPL41, RPL31, RPS10, RPL29, RPS14, RPS17, RPN2, RPLP2, RPL37, RPS11, RPS19, RPL38, RPS20, RPLP1, RPL27A, RPS23, RPS13, RPS5, RPL28, RPL32, RPS6, RPS6KB1, RPS4X, RPS8, RPL39, RPS21, RPS12, RPLP0, RPL34, RPL36A, RPS4Y1, RPS3, RPL37A, RPS15, RPS2, RPS6KB2, RPS18, RPS3A, RPS7, RPS9, RPS16

Column: 13048_2014_87_MOESM1_ESM.pdf-37-RPS24
Genes (43): RPS26, SCN5A, RPS25, SAT1, SCN10A, RRAS, S100A3, SDHA, MAPK12, RPS28, RRM1, S100A13, SCN2A, SERPINB4, S100B, SCN3A, SCN4A, RPS27, SCNN1A, XCL1, VPS52, SCN7A, SDF2, RTKN, RPS27A, CCL23, CCL5, SCN1B, RPS29, SERPINB3, CCL19, S100A5, RYK, CCL25, MSMO1, SBF1, SAG, RRBP1, RS1, CCL16, CCL22, S100A7, CCL13

Column: 13048_2014_87_MOESM1_ESM.pdf-38-SDHC
Genes (44): SGCD, SLC1A2, SIM1, SLC1A7, FBXW4, SKP1, ITSN1, TRA2B, SELP, SH3GL1, SFTPC, SHBG, SRSF2, MAP2K4, SKP2, SEC14L1, SEC13, SIM2, SLAMF1, SGSH, SRSF7, SIPA1, SHB, SRSF5, SRSF6, TRAPPC2, SIAH1, SGCA, SRSF1, SI, SELPLG, SGTA, SET, SELENOW, SRSF3, ST6GAL1, SEMG2, SLA, ST3GAL3, SH3GL3, SEMG1, SLC1A4, SHC1, SH3BGR

Column: 13048_2014_87_MOESM1_ESM.pdf-39-SLC2A2
Genes (43): SMPD1, SLC6A4, SLC10A2, SLC8A2, SLC16A2, SLC7A4, SLPI, SLC17A1, SMTN, SLC22A2, SNCG, SLC18A1, SLC34A1, SLC6A12, SLIT1, SLCO1A2, SMARCD3, SLC9A1, SMARCC2, SLCO2A1, SLC4A1, SNAI1, SLC8A3, SUMO2, SLC15A2, SLC19A1, SMARCD2, SNRPD2, SNRPA1, SMARCA4, SNRPE, SLC7A1, SNRPD3, SLC6A7, SNRNP70, SLC6A1, SLC4A2, SNRPA, SMARCD1, SLC10A1, SLC3A2, SLC20A2, SLC12A3

Column: 13048_2014_87_MOESM1_ESM.pdf-40-SNRPG
Genes (44): SP4, SPN, SPRR2G, SRPK2, SRP54, RO60, SRY, SOS2, SON, SRC, STAT4, SSX5, SOX4, SPAM1, STAC, SPTB, SSR3, STAT6, SPAST, AKR1D1, SRP9, SOX10, SPG7, SOD3, SSX1, SPIB, SOX9, SPINT1, SPRR2B, SSRP1, SOX5, SOD1, SSR4, SSB, SPRR1A, SSR2, SRP19, SORL1, SRP72, SRP14, ST14, STAT2, STAT3, SRP68

Column: 13048_2014_87_MOESM1_ESM.pdf-41-STAU1
Genes (43): STX1A, TARBP1, SUPT5H, ADAM17, MAP3K7, SYCP1, TBP, ABCC8, STXBP3, TALDO1, ELOVL4, TBL1X, SURF1, TACR3, TBX5, TAF11, TBXT, ELOC, TARBP2, TAL2, SURF6, TBX3, TAT, TACR2, TAF7, CDKL5, AURKC, STX3, SERPINA7, TAF2, SULT2A1, NEK4, TBCA, TCEA2, TAC3, TCEA3, SUPT6H, SULT1E1, ELOB, TBCE, TAF4, ELOA, TAPBP

Column: 13048_2014_87_MOESM1_ESM.pdf-42-HNF1B
Genes (44): THBS3, TDO2, TFAP4, TGIF1, TFE3, TCF19, TERF1, TFCP2, TMBIM6, VPS72, TLL2, TERT, TEAD3, TGM3, TCF12, TCN1, SEC62, PPP1R11, TFDP1, MLX, TGFB3, TEAD1, THPO, TLE3, PRDX2, TGM4, TCF7, TIMP1, TIMP4, TCF7L2, TEK, TCOF1, TH, TCP1, THRSP, TKT, TCN2, TECTB, DYNLT1, TCF3, GCFC2, TFDP2, TLE1, TLL1

Column: 13048_2014_87_MOESM1_ESM.pdf-43-TLR1
Genes (44): TRPM2, TM4SF4, TRPC3, TRIO, TRPC6, TRAF1, TRAF6, TSG101, TNNC2, TMPRSS2, TPM3, TRH, TTC3, TRIP6, TTR, TPP2, TRAPPC10, TST, TP73, TRAF3, TNP2, TNF, TPD52L2, TMF1, TPO, TSPY1, TOP2B, TRHR, TPT1, TSPYL1, TSN, HSP90B1, TPD52, CCT3, NR2C2, NR2E1, TLR4, TP53BP1, TOP1, TP53BP2, TTC4, TLR2, CLEC3B, TTN

Column: 13048_2014_87_MOESM1_ESM.pdf-44-TUBA4A
Genes (43): UBE3A, CLRN1, SCGB1A1, UMPS, KDM6A, UBA52, U2AF1, TYRO3, UBE2D3, UQCRC1, VCL, UBE2E2, UQCRC2, UGCG, UBE2I, TULP2, UBE2D2, UBE2G2, UMOD, USF2, UBE2G1, UTRN, SUMO1, UBE2E1, UQCRB, UROD, UROS, UBTF, TUFM, SLC35A2, TYR, UBE2H, HIRA, USH2A, UBC, UCP2, UCP3, UCK2, TUFT1, VAV2, UBP1, UBA1, UCHL3

Column: 13048_2014_87_MOESM1_ESM.pdf-45-VDAC2
Genes (41): YWHAE, ZFP37, SF1, ZNF22, XPNPEP2, YY1, ZNF24, XPC, VRK2, ZNF8, ZNF12, XRCC5, ZFY, NELFA, WNT10B, WNT1, ZSCAN20, VHL, ZNF32, WNT2B, ZNF33A, WT1, ZNF35, VIL1, YWHAG, VWF, YWHAB, EIF4H, XPO1, WNT6, WAS, XDH, VEGFB, VIP, XPNPEP1, VIPR2, VSNL1, XBP1, VDAC3, WNT11, ZAP70

Column: 13048_2014_87_MOESM1_ESM.pdf-46-ZKSCAN1
Genes (43): ZSCAN26, ZNF132, LUZP1, ZNF146, IFRD2, ZNF37A, PAX8, SLC30A1, ZNF202, ZNF174, ALDH5A1, ZNF76, ZNF124, PCGF2, ZMYM2, ZNF154, CSDE1, RNF103, ZNF90, MKRN3, SLMAP, DAP3, ZNF189, ZP2, NPHS2, BRPF1, RNF112, ZFAND5, BSND, TRIM25, ZNF80, USP7, PRRC2A, MOGS, ZNF230, ZBTB17, ZNF143, ZNF207, MAPKAPK3, VEZF1, ZSCAN9, ZNF217, ZNF85

Column: 13048_2014_87_MOESM1_ESM.pdf-47-BAT3
Genes (43): FGF23, PABPN1, ANP32A, GATD3, TCL1A, PUDP, EPM2A, RBM10, MADCAM1, CLTCL1, CDK2AP1, NPRL3, PTP4A2, AKAP1, AAAS, SHOC2, FXR1, ELL, ARHGEF5, IFT88, ESS2, KAT6A, NCOA4, MAFK, GLRA3, CUBN, GPR68, BRD3, TFEB, ZNF212, ABHD16A, DPF3, LZTR1, MLLT10, SLC14A2, LST1, USP11, MKKS, AIMP2, MLF2, SF3A2, RASSF7, LHX3

Column: 13048_2014_87_MOESM1_ESM.pdf-48-JARID1C
Genes (43): BBOX1, UXT, TRRAP, NAA10, H3-4, TAGLN2, PLA2G6, SPOP, H2BC9, BAP1, USP9Y, FZD9, ARID1A, EPX, KDM5D, FZD8, OR1A1, FOXN1, H3C12, AXIN1, OR1G1, ULK1, IRS4, HYAL3, PICALM, EEA1, NCK2, STX7, SMC1A, GNPAT, H4C6, H2BC13, CUL4A, OGT, DUSP11, SOAT2, H4C3, PIP4K2B, PIP5K1A, CUL3, OR1E1, H2AC15, DYRK3

Column: 13048_2014_87_MOESM1_ESM.pdf-49-RAE1
Genes (42): CGGBP1, DCHS1, NIPSNAP1, NOP14, STK16, JRK, AP3B1, USO1, CYP4F2, PDXK, RDH16, YARS1, TP63, NPFF, RRP1, ASMTL, AKR7A2, DENR, CDK10, ELP1, SEMA7A, DNAH17, PRKRA, PPFIBP2, THOC5, BCAS1, FAM193A, OR6A2, UNC5C, PRSS12, NDST2, CNTNAP1, API5, RFXANK, KCNAB2, RNASET2, CDK13, IKBKG, GAS7, YBX3, PLA2G4C, RTCA

Column: 13048_2014_87_MOESM1_ESM.pdf-50-PTCH2
Genes (44): GPAA1, B4GALT3, EIF3I, EIF3G, STX11, CHRD, LAMTOR3, HYAL2, SLC4A4, STX10, RNMT, PDE5A, DYNLL1, EIF3A, EIF3H, EIF3F, FBP2, RIPK1, MTMR1, EIF3D, EDF1, VAMP8, CD164, RGS11, SIGLEC5, CRADD, DGAT1, MBTPS1, SERPINB7, TNFRSF11A, EIF3B, B3GALT1, SNAP23, ADAM21, PABPC4, RAB11A, EIF4G3, VAMP4, RIOK3, BECN1, ADAM7, ADAM20, EED, KRT38

Column: 13048_2014_87_MOESM1_ESM.pdf-51-SUCLG1
Genes (44): NAE1, LIN7A, CPNE1, CDKL1, AP3D1, TAX1BP1, FGF16, SQSTM1, BSN, FOXH1, VNN2, PER3, IL36R, SLC5A6, MTMR3, RAB29, CREG1, CHRNA6, TSC22D1, SAP30, IL18R1, CCN4, TRIM24, ASAP2, MCM3AP, SGPL1, HERC2, ALKBH1, FGF18, IL18RAP, BUD31, BANF1, SOCS2, BTRC, DDX18, MBD4, CDK5R1, HESX1, H2AC11, H1-10, PRP4K, WHR1, CD84, HERC3

Column: 13048_2014_87_MOESM1_ESM.pdf-52-P4HA2
Genes (42): CH25H, AIFM1, SYNGR2, LIMD1, BRSK2, LATS1, FAM50A, UNC119, MTMR4, TBX18, SLITRK2, USP13, UBA3, NFS1, TNFSF18, SELENBP1, UBE2M, MAP7, BAZ1B, EIF1AY, ARTN, PAPSS1, MTA1, STBD1, F2RL3, WASL, RNF8, DNAJA3, DOK2, KRT75, FCGR2C, PRY, INA, SLC7A7, RRP9, USP8, TAF1C, ATP6V0E1, SYT7, MTMR7, RPL14, TRPA1

Column: 13048_2014_87_MOESM1_ESM.pdf-53-HGS
Genes (43): SLC24A1, DLGAP1, VAPA, MSC, BUB3, LRRFIP1, PNMA1, RAB11B, FIBP, LGI1, LARGE1, BMP15, DGKI, STK17B, NUMBL, PTTG1, IL33R, CTDP1, DDX21, RPS6KA5, SCAF11, TMSB10, PCSK7, SLC28A1, DLGAP2, VAPB, GPR50, AIMP1, ZMYM4, ITGB1BP1, LPAR2, CYTH1, TAAR2, ARHGEF2, WDR46, XPR1, NEMF, DEDD, HTR3B, PDLIM7, REPS2, SLC33A1, EBAG9

Column: 13048_2014_87_MOESM1_ESM.pdf-54-TAAR3
Genes (44): CIAO1, GRAP2, TAOK2, SRSF11, TRIP12, HAND1, SLC22A14, NCR1, LONP1, ADGRG1, SNAP29, TJP2, ZRANB2, HS6ST1, NHERF2, COX5A, RPL23, LPXN, DDX23, TXNL1, ARHGAP29, TRIP4, CD83, GLP2R, GTF3C3, TGFBRAP1, UBE4A, GRHPR, ECEL1, NRXN1, MMP20, GPR52, HMGN3, CRIPT, SOCS6, NCR2, KCNB2, EFTUD2, ZNF235, PPIG, TGM5, B4GALT5, COG1, RAB28

Column: 13048_2014_87_MOESM1_ESM.pdf-55-MED23
Genes (44): LY86, CHST3, ONECUT2, TP53I11, POLR1C, MED26, PMPCB, PGS1, CLOCK, GDF3, ARHGEF6, MED20, SPAG7, GSTO1, AKAP6, FXR2, APBA3, ITM2A, GTF2IRD1, PREPL, HAND2, TECR, PIGL, STXBP5L, FHL5, VPS4B, ATP5MJ, EIF2AK3, MED17, AIM2, ITM2B, TBPL1, EI24, KIF23, PAGE4, MPDU1, TMEM59, NRG2, EIF4E2, BAG5, ATP5MF, MACROH2A1, MAGED1, GOSR2

Column: 13048_2014_87_MOESM1_ESM.pdf-56-ENTPD4
Genes (41): RBM39, RALGPS1, RAB36, NUP93, GCC2, VGLL4, GNA14, CLINT1, EMC2, UBE3C, PDIA4, TRAF4, LMTK1, CROCC, NFE2L3, ESPL1, IER2, RGS6, CEP57, KDM4A, TTI1, CLCA2, PPM1F, IPO13, MARF1, NCOR2, IKBKE, GUCA1C, CTR9, RAPGEF2, MORF4L2, TTLL4, SLC25A44, KLK4, BLTP2, N4BP1, WTAP, PHF14, PRDX6, RNF14, MTFR1

Column: 13048_2014_87_MOESM1_ESM.pdf-57-DHX34
Genes (43): HERPUD1, USP34, IP6K1, ECE2, TM9SF4, NOS1AP, TOMM20, DAZAP2, ST18, AQR, JADE3, ATG13, MTSS1, EIF4A3, IFT140, HDAC4, MATR3, BCLAF1, ULK2, BMS1, SPATA2, NUP58, KEAP1, SNX17, KIAA0586, RASSF2, MLEC, RIMS3, TMEM94, SCRN1, MAML1, FAM131B, SPCS2, SUSD6, RNF40, ARHGEF11, SFI1, KIAA0513, TCAF1, LAPTM4A, PIEZO1, TBC1D5, SART3

Column: 13048_2014_87_MOESM1_ESM.pdf-58-RGP1
Genes (43): SEC16A, TRIM66, CEP170, ZEB2, PJA2, UBAP2L, DENND4B, TOMM70, GFPT2, MRC2, ZC3H11A, LCMT2, HS3ST2, AREL1, TLK1, ZBTB40, HELZ, SV2A, ARNT2, RNF10, SV2B, PUM3, ZBTB39, OSBPL2, SETDB1, HS3ST3A1, DDX46, RUSC2, KIAA0753, MFAP3L, GAB2, PAN2, CEP350, C2CD5, ELMO1, ZBTB5, EPM2AIP1, TECPR2, ZNF518A, PSMD6, TESPA1, ARHGEF17, XYLB

Column: 13048_2014_87_MOESM1_ESM.pdf-59-USP3
Genes (44): SCAMP3, NAALAD2, SLC17A4, TOM1L1, CLEC2B, DPP3, MED13, GJC1, REC8, RCE1, NR1H4, HDAC5, ACOT8, HMGXB4, NR1I3, HUWE1, HNRNPDL, RANBP9, ABI1, SH2B3, CCS, THRAP3, TROAP, PDCD6, MED16, CST8, PARP2, FRAT1, FARSB, SCAMP2, USH1C, BCL2L11, DNM1L, DNAJB6, HCN4, MED12, TSSC4, PDCD6IP, PPP4R1, MVP, NAALADL1, HDAC6, RBX1, MUC12

Column: 13048_2014_87_MOESM1_ESM.pdf-60-COL4A3BP
Genes (41): YAF2, SUGP2, CLEC3A, FAM13A, TSHZ1, BCAP31, LRPPRC, ARFRP1, RCL1, SSX3, TRAP1, TRIM10, ENAM, ARPC2, TRIM13, OLIG2, AKAP9, DHRS9, PREB, ARL4C, FARP1, NUTF2, ZNF263, TSPAN3, CEBPZ, EIF1, MPHOSPH10, CALCRL, TSFM, SERF2, TRIM28, SGK2, KCNK7, CTDSP2, G3BP1, ANGPTL7, HIPK3, CTDSPL, PRMT3, ACTR3, ACTR1B

Column: 13048_2014_87_MOESM1_ESM.pdf-61-KLRG1
Genes (42): CD96, PAK4, STAM2, CNPY2, RCAN2, B3GNT3, GDF11, EIF1B, STX6, LANCL1, GPA33, SMYD5, MAEA, LRRC17, LILRB2, CNKSR1, VPS26C, CDK2AP2, FSTL3, SRRM1, RTN3, NMUR1, SMNDC1, SIRPB1, SF3B4, KLHL41, IRAG1, SF3A1, GLYAT, HNRNPR, PLIN3, LRRC23, AKR1A1, RAMP2, SLC75A1, TNIP1, SPRY1, PCGF3, EMC8, SAP18, TLR6, SIGMAR1

Column: 13048_2014_87_MOESM1_ESM.pdf-62-CCL26
Genes (42): PGRMC2, PEMT, HMG20A, IRF9, CDIPT, TAB1, TUBB3, CFDP1, ZER1, CD2BP2, TIMM17A, HMG20B, ARIH2, RACK1, SLC9A6, TUBGCP3, TMEM147, UBE2E3, CEPT1, IFITM3, MICU1, TADA3, HAX1, MCRS1, SEC24B, WARS2, HOXB13, MAD2L2, MERTK, YAP1, TIMM44, TESK2, ZNHIT1, NOD1, NXF1, RBM14, SLC30A9, PIBF1, TUBB4B, CACNG2, PPIH, EIF3M

Column: 13048_2014_87_MOESM1_ESM.pdf-63-SEC23B
Genes (43): SLU7, POMT1, SEMA6B, RPP38, KAT5, SEC23A, ANP32B, DDX17, CCT2, CCT7, IFITM2, SEMA6C, MAB21L2, FBXW10, COLEC10, HYOU1, PRDX4, PRPF8, CARM1, SLC34A2, ARFGEF1, USP16, AHSA1, IPO8, CAP1, TM9SF1, NCOA2, STK25, PITRM1, APPBP2, NOP56, DEAF1, SORBS1, MRPL28, SLC35A1, VAT1, SEMA4B, SPTLC1, LAMTOR5, CREB3, MYBBP1A, CCT4, VTI1B

Column: 13048_2014_87_MOESM1_ESM.pdf-64-PAIP1
Genes (43): MXD4, ARID3B, POLR3C, PLK4, YME1L1, RRH, POLQ, STAG2, TSBP1, LBX1, TCFL5, PAICS, CCT8, CTCF, GNA13, CELF1, PMVK, RBCK1, TGOLN2, USP39, CGRRF1, TBR1, TAF6L, FARS2, POLD3, NPRL2, CAMKK2, CSPG5, ATP5MG, LEFTY1, RBBP9, CORIN, IVNS1ABP, OGA, NRG3, POLR3F, STAMBP, MTX2, PTGES3, ERLIN1, KLF1, RAI2, NUDC

Column: 13048_2014_87_MOESM1_ESM.pdf-65-RAI1
Genes (38): ZMYND11, SLC17A3, ARPP21, MASP2, RAB10, OR5I1, NOXA1, NEU3, NPFFR2, JTB, CCL27, MAP3K2, PPP1R13L, FAXDC2, PHTF1, ARPP19, CCR9, PPP1R17, TSPAN9, YIF1A, KDM5B, HBS1L, WDR4, IQGAP2, SEC24A, STARD10, USP19, MMP24, FRS2, SMR3B, EDDM3A, SLC26A1, AHCYL1, ZNF234, TUBGCP2, SRSF10, NEK6, PDE10A

Column: 13048_2014_87_MOESM1_ESM.pdf-66-RUNDC3A
Genes (43): TRAFD1, RAB32, RNPS1, SRSF8, SDS, IL24, POP1, ERP29, MAGED2, TMED10, SPIN1, COPS5, GPR75, RALBP1, BTG3, FASTK, SEC61B, RAB40B, MAPRE2, EHD1, SF3B2, UQCR11, MAN1A2, PRDX3, BLCAP, KDELR1, AFG3L2, TXNL4A, TMED1, UTS2, IMMT, HACL2, EBNA1BP2, TMED2, APOBEC2, SF3A3, STARD3, SUGT1, LILRB5, BRD8, CCNI, SPINK5, PAPOLA

Column: 13048_2014_87_MOESM1_ESM.pdf-67-DSTN
Genes (43): LDB3, GLMN, KAT7, CDC37, GTF2A1L, CYB561D2, ADAM30, CEP43, WDR45, WWP2, TENT4A, SLC7A9, PLAAT3, SLC35D2, CNTRL, AP4S1, CLASRP, SNRNP35, CPSF6, SMN1, RER1, DMC1, TRIM31, ZPBP, CAPN10, PKIG, FICD, WDR5, KATNA1, HSF2BP, MID2, DIDO1, STMN2, TMEM115, PWP1, POLR3A, TBC1D8, PTPRT, HNRNPUL1, EMILIN1, KRR1, ADAMTS13, CD160

Column: 13048_2014_87_MOESM1_ESM.pdf-68-LSM6
Genes (41): ADAMTS6, POU6F2, NUDT3, MAP4K5, NXPH3, SOX21, NUDT6, NISCH, MRPL3, KLHL2, RNF24, TREX1, MGAT4B, GALNT5, CA5B, DDX20, RPL35, SLCO2B1, NRM, NUDT5, SCN11A, SNF8, XPOT, RASSF1, PMF1, MAN1B1, VPS45, PKP3, CD300A, HRH3, PADI2, B4GALT7, KLK8, DUSP12, NXPH4, ATXN2L, AKAP11, LZTS1, BAZ2A, PNKP, SYNRG

Column: 13048_2014_87_MOESM1_ESM.pdf-69-PARK7
Genes (44): CLCA4, GABARAPL2, ACKR5, R3HDM2, FASTKD2, RNF44, LAMB4, TUSC2, CASC3, NLGN4Y, COPZ1, PDAP1, MTF2, RNF13, PPP6R1, RUFY3, NLRP1, ZBTB1, TWF2, EXOSC8, DIS3, SEC31A, ZNF507, EXOC3, SLITRK3, LMTK2, CEP164, RBPJL, DNAJC8, ADNP2, GABARAP, INPP5F, CLSTN1, COPG1, TRAPPC8, U2AF2, KHDC4, ARHGEF15, PHB2, SCAF8, FKBP9, ABLIM3, PUF60, DDX42

Column: 13048_2014_87_MOESM1_ESM.pdf-70-BTBD3
Genes (41): PAXIP1, ZNF292, SNRNP200, DKK1, RIMS1, FNBP1, SCMH1, TMCC1, ZSWIM8, PHLPP2, KDM4B, MSRB2, SCAP, MAST1, FAN1, SIRT2, SLC4A1AP, PDCD11, ZP1, KLRK1, RALY, CNOT1, P2RX2, SNW1, KIN, SACM1L, DHX30, SEPHS1, NCOA6, HABP4, RAB18, MYT1L, EFR3B, ELL2, USP33, TNIK, RAB3GAP1, ACIN1, RPIA, ATF6, MAST3

Column: 13048_2014_87_MOESM1_ESM.pdf-71-ZNF609
Genes (42): MYCBP2, CDK19, CEP68, ATG4B, TBC1D9B, RRS1, ERC1, RTF1, ATG2A, PSME4, ZCCHC14, DIP2A, CMTR1, RRP1B, ZC3H3, SYT11, UBXN4, PPRC1, EMC1, FCHO1, SETD1B, PRRC2C, CYFIP1, XPO6, DTX4, METAP1, SNX13, WAPL, AVL9, ERP44, GPATCH8, KANK1, PLEKHM2, ATP11B, FRMD4B, NCDN, ARHGEF9, MDN1, FAM120A, GPD1L, DDN, ZC3H13

Column: 13048_2014_87_MOESM1_ESM.pdf-72-SNF1LK2
Genes (43): AGTPBP1, ANKS1A, ACSL6, SIN3B, CLASP1, MGA, ICOSLG, SCFD1, TMEM131L, DOCK9, JADE2, DPY19L1, ADGRL3, WSCD1, FBXW11, BOP1, OTUD3, CAMTA1, SUN1, MGRN1, UFL1, ESYT1, UBR4, USP24, PDS5A, TTC28, ICE1, MCF2L, BTBD8, ANKRD28, PUM2, ANGEL1, CAMSAP2, USP22, SMG6, SMCHD1, HAUS5, CRTC1, RPRD2, VPS39, U2SURP, LARP1, TSPYL4

Column: 13048_2014_87_MOESM1_ESM.pdf-73-SMG5
Genes (42): PHF3, LEPROTL1, RHOQ, HARS2, ABCA6, GRIP1, CBX7, SEC61G, BICRAL, KCTD2, GCAT, SLC7A8, ZFYVE26, NUDCD3, TGDS, SIRT3, RIMBP2, ADNP, TMEM131, MAU2, MACF1, ISCU, ABCB9, CRB1, ECPAS, SF3B1, ATP13A2, TDRD7, TARDBP, MLYCD, LARS2, NCS1, RYBP, BRD4, AP4E1, TMED3, ETHE1, SIRT1, FRAT2, COMMD3, OTP, KCNH4

Column: 13048_2014_87_MOESM1_ESM.pdf-74-Unknown
Genes (40): CBLC, SEZ6L, CD2AP, MKRN1, SCRIB, WBP2, PRND, CASP14, CDC42EP4, ARL2BP, SUZ12, SYNGR4, TSSK2, SNAPIN, PATZ1, ORC3, ZKSCAN5, SH3BP4, CLDN14, DNPEP, NTSR2, LEMD3, ARFIP2, RPL13A, PSD4, PIK3R5, CDK20, SSBP2, RASD2, GTPBP4, LILRA4, RABGAP1, KLHDC2, CA14, CEMIP2, SEC14L2, PADI4, OR52A1, RUSC1, FRRS1L

Column: 13048_2014_87_MOESM1_ESM.pdf-75-EID1
Genes (38): WHRN, USP49, HYPK, FLRT1, TPSG1, BACE2, PRDX5, SULT4A1, DCAF12, ARIH1, MTO1, PRKD2, RASGRP3, CIZ1, PITPNB, DNAJB5, NOCT, BRMS1, RHBDD3, ABTB2, HECTD1, ANAPC13, SDF2L1, C22orf31, COG4, BRD1, PISD, ABHD14A, TMEM184B, DSTYK, KIAA1549L, FBXO7, FKBP8, SLC24A2, ATXN10, MTCH1, H2AP, PRPF6
